Paper: PMC4489836
Source: Rummagene, which extracts columns of genes from supplementary tables. Genes are given as human symbols even where the study used another organism, and not in the table's order.

Column: pone.0130754.s004.docx-0-Gene_Locus; pone.0130754.s003.docx-0-Gene_Locus; pone.0130754.s002.docx-0-Gene_Locus; pone.0130754.s005.docx-0-Unnamed_0
Caption: Comparison of risk allele frequency between Islamabad controls and NPHSII.Comparisons were performed using tests of proportion. CI = Confidence Interval.(DOCX)  Click here for additional data file
Genes (15): ACE, APOA5, APOB, APOE, CETP, CXCL12, DAB2IP, LPA, LPL, MIA3, MRAS, NOS3, PCSK9, SMAD3, SORT1
